Paper: PMC6688518
Gene lists read by software from the paper's tables and supplementary files (Rummagene). Names were converted to human gene symbols, whatever the organism studied; row order is not kept.

Column: medscimonit-25-5700.nxml--LRP5
Caption: and further reveal the active ingredients and the mechanism of action of Rhizoma drynariae (**Table 4**)  Molecular docking between the 16 compounds of Drynaria rhizome and the candidate major hub targetsCDK2EP300ESR1RELASTAT3TP53TRAF6
Genes (39): ABCB1, ACE, ADIPOQ, AKT1, APOE, APP, AR, BDNF, BRCA1, BRCA2, CCL2, COL1A1, COL1A2, CTNNB1, CXCL8, ESR1, ESR2, GSTM1, HLA-B, IGF1, IL10, IL1B, IL6, LEP, MMP2, MTHFR, MTOR, NHERF1, NOS3, PON1, SLC6A4, TGFB1, TLR4, TNF, TNFRSF11B, TNFSF11, TP53, VDR, VEGFA

Column: medscimonit-25-5700.nxml--MAPK1
Genes (38): ADRB2, ALB, ALDH2, BMP2, CALCR, CD44, CYP17A1, CYP19A1, CYP1A1, CYP3A4, DKK1, FGF2, FTO, GSTT1, HGF, HLA-A, HLA-DQB1, ICAM1, IGF1R, IGF2, IL17A, IL1A, KIT, LEPR, MAPK3, MBL2, MMP3, NPPB, P2RX7, PIK3CA, RAP1A, RHOA, SERPINE1, SIRT1, SOD2, SOST, SPP1, STAT1

Column: medscimonit-25-5700.nxml--HLA-DQA1
Genes (39): ADORA2A, AHSG, ALDH7A1, ANXA2, BGLAP, BMP4, CCR2, CD40, CNR1, CNR2, CYP1B1, DPP4, FGF23, GC, GH1, HP, HSD11B1, HSPA5, IL15, ITGA2B, KL, LTA, LTF, MC4R, MMP14, NLRP3, PTH, RUNX2, SHBG, SMAD2, SPARC, THBS1, TNFRSF11A, TNFRSF1B, TRAF6, TRPV1, TWIST1, TYMS, VKORC1

Column: medscimonit-25-5700.nxml--SOX6
Genes (38): ALOX15, ALPL, BIRC2, CCL20, CCNE1, CD47, CDX2, CTSK, CX3CL1, CYP27B1, DNM1L, ETS1, FGF21, GSN, IL16, IRS2, ITLN1, JAG1, LCT, LRP6, NOS1, NOTCH2, NOX4, NPY, OSBPL1A, PDLIM4, POMC, PRKAR1A, PTHLH, PTK2B, RARRES2, SAA1, SCG2, SFRP1, SLC34A1, TGFB2, WNT1, WRN

Column: medscimonit-25-5700.nxml--WNT3A
Genes (32): AMFR, ANKH, ATF6, CARTPT, COLEC10, CSTA, DVL2, EPHB2, FSHB, G6PC1, IL37, INSL3, ITGA1, KAT2A, MCM6, MEF2C, MST1R, MTNR1B, NPY2R, P2RX4, PER3, PLS3, PTGER4, PTN, SATB2, SFRP4, SLC11A2, SLC1A3, SPP2, TUBA1B, UGT2B17, WNK4

Column: medscimonit-25-5700.nxml--CRY2
Genes (36): ARHGEF3, ATP6V1H, CA8, DOK6, FGFBP1, FRZB, FTCDNL1, GALNT3, GDF11, GNPTAB, GPR68, IBSP, IL18BP, KDM5A, LGMN, LGR4, LRP4, LRRC4C, NMU, PLOD1, PUM1, QPCT, RXFP2, SLC22A11, SLC37A4, SLC7A7, SMS, SPRY1, SQOR, TBC1D8, THSD7A, TSC22D3, TSPAN12, VPS13B, XYLT2, ZYX

Column: medscimonit-25-5700.nxml--CER1
Genes (34): BGN, BMP2K, BTK, CALCA, CBS, CTSK, DCAF13, EIF2AK3, ERCC2, FBXO33, GREM2, HDC, IGF1, IL1R1, IL1RN, IL4, ITGAV, ITGB2, LMNA, MGP, MYC, NFKB1, NMUR2, NOTCH1, NPNT, POLG, PPP3CA, RNF185, SNX10, SP7, TERT, THSD4, ZAP70, ZNF410

Column: medscimonit-25-5700.nxml--TEC
Genes (34): ACKR1, ACTG2, B4GALT7, CA10, CASP3, CAVIN1, CCKBR, CRTAP, CST3, CYLD, FUT7, GHR, HRAS, HS6ST1, INPP5D, IRF8, LGR4, LMNB2, MT-ND5, NOG, PROK2, RIN2, RPL5, S1PR1, SERPINA12, SH3BP2, SLC26A2, STAT5A, TCIRG1, TGIF2, TPH1, TYROBP, XPA, ZMPSTE24

Column: medscimonit-25-5700.nxml--Receptor; medscimonit-25-5700.nxml--Receptor_1
Genes (7): CDK2, EP300, ESR1, RELA, STAT3, TP53, TRAF6
